Paper: PMC9780373
Gene lists read by software from the paper's tables and supplementary files (Rummagene). Names were converted to human gene symbols, whatever the organism studied; row order is not kept.

Column: Data_Sheet_1.docx-0-Supplementary_Table_1_51_parkinsonism-related_genes_covered_by_next_generation_sequencing_panel
Caption: either whole-genome sequencing or designed next-generation sequencing panel, containing 51 genes associated with parkinsonism (**Supplementary Table 1**)  Click here for additional data file
Genes (26): ADCY5 ATP1A3 CSMD1 DCTN1 DNAJC13 DNAJC6 FMR1 FUS GBA1 GCH1 GIGYF2 LRRK2 NPC1 OPTN PINK1 PLA2G6 PODXL POLG PRKN SNCA TAF1 TMEM230 TREM2 UCHL1 VPS13C VPS35

Column: Data_Sheet_1.docx-0-Supplementary_Table_1_51_parkinsonism-related_genes_covered_by_next_generation_sequencing_panel_3
Caption: either whole-genome sequencing or designed next-generation sequencing panel, containing 51 genes associated with parkinsonism (**Supplementary Table 1**)  Click here for additional data file
Genes (25): APP ATN1 ATP13A2 CHCHD2 CHMP2B COQ2 EIF4G1 FBXO7 GRN HTRA2 MAPT NPC2 PANK2 PARK7 PRNP PSEN1 PSEN2 PTRHD1 RAB39B SMPD1 SOD1 SYNJ1 TARDBP TYROBP VCP
